Source: Rummagene, which extracts columns of genes from supplementary tables. Genes are given as human symbols even where the study used another organism, and not in the table's order.

Genes (14): CERS3, ZC3H3, SRGAP3, SLC6A1, ANKS1B, KCNS3, BMAL2, ENAM, LMNB1, PHF20L1, CYP2E1, TRPC7, PCDH15, MARCHF3
Column: genes-10-00945.nxml--Gene; genes-10-00945.nxml--En_Id
Caption: × 10−8 < p-value < 1.0 × 10−7 significance level and passed Bonferroni correction (**Table 2**)  Significant loci associated with body mass index (BMI) and percent body fat (%BF) from the genome-wide association study after imputation analysis for Mexico City children. Reference SNP (rs), Ensemble identification (En Id), Chromosome (Chr), alleles (As), minor allele (MA), minor allele frequency (MAF), position (P) or function (F) in the gene (gene P/F), significance association level unadjusted p-value (Punadj), adjusted by Bonferroni (PBonf). Genic upstream transcript variant (GUTV), genic downstream transcript variant (GDTV) and mean linkage disequilibrium among variants in the same chr (R2)ENSG00000154227ENSG00000130649ENSG00000150275ENSG00000185046ENSG00000029153ENSG00000132464ENSG00000170745ENSG00000113368ENSG00000173926ENSG00000129292ENSG00000014164ENSG00000157103ENSG00000196220ENSG00000069018ENSG00000279240

Paper: PMC6895864
